Paper: PMC9050161
Gene lists read by software from the paper's tables and supplementary files (Rummagene). Names were converted to human gene symbols, whatever the organism studied; row order is not kept.

Column: RA-010-C9RA09906A.nxml--Enzymes
Caption: PI-103 against these six CYPs enzymes were investigated. As shown in Fig. S10† and **Table 2**  Inhibition parameters of PI-103 towards six CYPs and five UGTs isozymesaUGT1A3UGT1A6UGT1A7UGT1A9UGT2B7CYP1A1CYP1A2CYP2B6CYP2C9CYP2C19CYP2E1
Genes (13): UGT1A8, UGT1A3, UGT1A7, UGT1A10, CYP3A4, CYP1B1, UGT1A9, CYP1A2, CYP3A5, UGT1A1, OSBP2, CYP1A1, CDKN2A

Column: RA-010-C9RA09906A.nxml--Isozymes
Genes (11): CYP1A1, UGT2B7, CYP2E1, UGT1A7, UGT1A6, UGT1A3, UGT1A9, CYP1A2, CYP2C9, CYP2B6, CYP2C19
